Gene lists read by software from the paper's tables and supplementary files (Rummagene). Names were converted to human gene symbols, whatever the organism studied; row order is not kept.

Genes (56): OR52H1, AHNAK2, NR2E1, SLC22A2, SHANK2, DEUP1, OR1N1, ITGA5, FRY, SAMD9L, TCN1, NOD2, MRC2, IFNA17, ATP2A3, SLC2A4, ATG2B, GNAO1, OR51A7, KCNH1, PCDHGB1, DNAAF5, APBA3, GDF11, HTR3A, CCDC70, FRMPD2, AMPD3, KMT2B, MLXIP, RGS6, ANKRD30A, TAS2R43, ATN1, KRTAP9-6, ZNF124, MON2, CLK4, ANKRD13C, ABHD3, MUC16, CYP4B1, SLC13A1, FRMD3, SYNPO2L, GTF2IRD1, MYH2, BRWD3, KLRC3, CYB5B, REST, QRFP, MAK, FAM184B, PAPLN, TEDC1
Column: mmc2.xls-ALL_SAMPLES_filtered_variants_t-Gene_refGene
Caption: PNF-derived iPSCs that were not present in PNFs or primary SC cultures (Figure 2C; **Table S3**)  Table S3. List of Somatic MutationsThis Table Completes Figure 2

Paper: PMC6373434
